Gene lists read by software from the paper's tables and supplementary files (Rummagene). Names were converted to human gene symbols, whatever the organism studied; row order is not kept.

Genes (12): ATF6, XIAP, FOXO1, TNF, DIABLO, EIF2AK3, BCL2, IL6, FADD, ERN1, RIPK1, INSR
Column: 12918_2019_Article_692.nxml--Gene_interations
Caption: by performing simulations with our proposed Boolean model are listed in Tables 5 and **6**  Gene expressions of the significant genes in the model for input signal case 6. Here A1-A6 denotes SCC1-SCC6ApoptosisAKTAPAF-1ASK1ATF4ATF6BAKBAXBCL2Caspase-3Caspase-6Caspase-7Caspase-8Caspase-9CHOPDIABLOEIF2S1FADDFASRFOXO1G6PCGADD34GLUT4GRP78GSGSK3 βHtrA2IKB αIKK βINSINSRIRE1IRSJAKJNKNFKBPEPCKPERKPI3KRAIDDRIPK1S6KSOCS3STAT3TNFR1TNFR2TRADDTRAF2TRB3TSC2XBP1XIAPmTORC1p38

Genes (36): ERN1, INS, ATF4, INSR, TNFRSF1B, RPS6KB1, DIABLO, AKT1, BAX, FADD, HSPA5, BAK1, TNFRSF1A, EIF2AK3, XIAP, SLC2A4, RIPK1, APAF1, MAP3K5, CRADD, DDIT3, EIF2S1, IARS1, XBP1, SOCS3, STAT3, ATF6, TRADD, TSC2, PCK2, FOXO1, BCL2, PPP1R15A, MAPK8, TRAF2, G6PC1
Column: 12918_2019_Article_692.nxml--Node

Genes (25): BID, MAP3K5, ATF6, PPP1R15A, TNFRSF1B, RPS6KB1, TRADD, CASP7, CASP9, ERN1, SLC2A4, G6PC1, BAK1, RIPK1, PPARGC1A, TNF, DNAJC3, STAT3, MID1, TBC1D4, INSR, PDK1, DDIT3, BAD, FADD
Column: 12918_2019_Article_692.nxml--Node_1

Paper: PMC6449890
